Paper: PMC9684738
Source: Rummagene, which extracts columns of genes from supplementary tables. Genes are given as human symbols even where the study used another organism, and not in the table's order.

Column: med-2022-0544.pdf-3-ID; med-2022-0544.nxml--ID
Caption: CA, USA. The information of all antibodies used in this research is listed in **Table 2**  All antibodies information and sources in Western blot in this studyBaxBcl-2Cleaved caspase-3ATG5ATG7P62LC3BGAPDHRabbit IgG
Genes (5): ATG5, ATG7, BCL2, GAPDH, MAP1LC3B
